Paper: PMC8886728
Source: Rummagene, which extracts columns of genes from supplementary tables. Genes are given as human symbols even where the study used another organism, and not in the table's order.

Column: DataSheet_1.doc-2-Name_of_chemokine
Caption: for variant chemokines and T1DM names. The full search strategy is available in the **Appendix 1**  Click here for additional data file
Genes (42): CCL2 CCL1 PF4 CCL23 CCL26 CCL18 CXCL13 CCL21 CCL11 CCL7 CXCL2 CCL3 CXCL8 CCL28 CCL15 CCL22 CCL25 CXCL9 CXCL10 XCL1 CXCL14 CXCL1 CXCL12 CCL16 CXCL6 XCL2 CCL19 CCL24 CCL5 CXCL11 CCL20 CX3CL1 CXCL5 CXCL3 CCL27 CXCL16 CCL13 CCL14 PPBP CCL8 CCL4 CCL17

Column: DataSheet_1.doc-3-Receptors_of_Chemokine
Caption: for variant chemokines and T1DM names. The full search strategy is available in the **Appendix 1**  Click here for additional data file
Genes (11): CCR5 CXCR4 CXCR6 CCR7 CCR6 CXCR1 CX3CR1 CXCR5 CCR1 CCR3 CXCR2
